Paper: PMC12008195
Gene lists read by software from the paper's tables and supplementary files (Rummagene). Names were converted to human gene symbols, whatever the organism studied; row order is not kept.

Column: 41598_2025_97786_MOESM1_ESM.pdf-40-PDE5A
Genes (11): CDK4 CLK4 PDE10A PDE8B STAT5A MCL1 PYGL STAT3 DUSP3 JAK1 PDE2A

Column: 41598_2025_97786_MOESM1_ESM.pdf-42-Common
Genes (22): EDNRA AGTR1 TP53 PTGER3 CDK5 GABRA5 TBXA2R PIK3CA ADORA2B DUT EPHX1 NT5E CAPN1 BRS3 GRM5 EDNRB PIK3CG CDK5R1 HSD17B2 PGGT1B FKBP1A CX3CR1

Column: 41598_2025_97786_MOESM1_ESM.pdf-44-Common
Genes (28): AMPD3 MAPK1 SYK AXL CDK2 PIM2 SAE1 UBA2 CCNE2 MERTK PAK4 CCND1 CTSB ALK TSPO FAAH SLCO1B1 AMPD2 CCNE1 PDPK1 LYPLA2 SCN5A PAK1 CDK9 PTGFR CDK4 TYRO3 PKM
